Paper: PMC6418489
Gene lists read by software from the paper's tables and supplementary files (Rummagene). Names were converted to human gene symbols, whatever the organism studied; row order is not kept.

Column: polymers-09-00457.nxml--Sensor_Name
Caption: 1 wt %. The sensor name and the relative element numbers are presented in **Table 1**  Details of polymers in sensor arrayPVP1PVP2PEO1PEO2EC1EC2PMS1PMS2*
Genes (5): PMS1, PMS2, SLC25A4, TCF15, TWNK
